Gene lists read by software from the paper's tables and supplementary files (Rummagene). Names were converted to human gene symbols, whatever the organism studied; row order is not kept.

Genes (6): BAG6, C6orf47, CLIC1, GPANK1, MSH5, PRB3
Column: bmjopen-15-1-s005.pdf-0-Unnamed_0; bmjopen-15-1-s005.pdf-3-Unnamed_0

Paper: PMC11751986
